Paper: PMC8899004
Source: Rummagene, which extracts columns of genes from supplementary tables. Genes are given as human symbols even where the study used another organism, and not in the table's order.

Column: fcvm-09-804788.nxml--Unnamed_0
Caption: with a P/LP variant in MYH7 had evidence of scar in the LGE analysis (**Table 3**)  Individual-based description of global circumferential strain and LV anatomical features in cases with P/LP/VUS+ variantsC1C2C3C4C5C6C7
Genes (6): C2 C3 C4A C5 C6 C7

Column: Table_1.docx-0-Gene
Caption: Further information on the CMR or echocardiography techniques and analyses is available in the **Supplementary Material**  Click here for additional data file
Genes (81): ABCC9 ACADVL ACTC1 ACTN2 AGL ALMS1 ALPK3 BAG3 BRAF CACNA1C CBL CPT2 CRYAB CSRP3 DES DMD DNAJC19 DOLK DSC2 DSG2 DSP ELAC2 EMD EYA4 FHL1 FKRP FKTN FLNC GAA GLA HCN4 HRAS JUP KRAS LAMP2 LMNA LZTR1 MAP2K1 MAP2K2 MRAS MTO1 MYBPC3 MYH7 MYL2 MYL3 MYLK3 NF1 NRAS PCCA PCCB PKP2 PLN PPCS PPP1CB PRKAG2 PTPN11 RAF1 RASA1 RBM20 RIT1 RYR2 SCN5A SDHA SGCD SHOC2 SLC22A5 SOS1 SOS2 SPRED1 TBX20 TCAP TMEM43 TMEM70 TNNC1 TNNI3 TNNI3K TNNT2 TPM1 TTN TTR VCL

Column: Table_1.docx-1-Gene
Caption: Further information on the CMR or echocardiography techniques and analyses is available in the **Supplementary Material**  Click here for additional data file
Genes (6): CRYAB MYBPC3 MYH7 MYL2 SCN5A TNNT2
